Paper: PMC9054707 (part 1 of 3)
Source: Rummagene, which extracts columns of genes from supplementary tables. Genes are given as human symbols even where the study used another organism, and not in the table's order.

Column: main.nxml--Gene
Caption: virus and a combination of datasets to be compared between different viruses (Table 5, **Table 6**)  Ranking scores of down regulated genes related to SARS-CoV-2 compared to up regulated genes correlated with other respiratory viruses (Influenza, SARS-CoV-1, RSV and Rhinovirus)SARS-CoV-2GPBAR1IDI1SC5DLFAM49BMYH15INAKIAA1009SGOL2BCAS2PKD2
Genes (10): BCAS2 CEP162 CYRIB GPBAR1 IDI1 INA MYH15 PKD2 SC5D SGO2

Column: mmc2.xlsx-Sheet1-Unnamed_4
Caption: Multimedia component 2
Genes (27): BCAS2 CCR2 CDA CEP162 CYRIB DPP9 DTX3 GPBAR1 GPR162 IDI1 IFNAR2 INA LIMS2 MAP2K5 MSC MYH15 NFKBIL1 OAS1 PKD2 RGS11 RINL SC5D SGO2 TCIM THBS3 TYK2 ZNF581

Column: mmc3.xlsx-Sheet1-Unnamed_1; mmc3.xlsx-Sheet1-Unnamed_63
Caption: Multimedia component 3
Genes (347): ACE2 ACKR4 ACOD1 ADAM8 ADAP1 ADAP2 AFF2 AGO2 AIP ALOX5AP ANKH ANKRD22 ANKS1A ANLN APOBEC3G APOBEC4 APOL1 APOL2 APOL3 APOL6 ARMH4 ARRB2 ASPM ATF3 ATG2A ATP2B1 BANK1 BATF2 BBC3 BCL2L14 BCL6 BLZF1 BTC BTG2 C10orf105 C21orf91 C3orf52 C4B CAMK1D CAMK2B CASP7 CBX5 CCDC85C CCL2 CCL4 CCL8 CCN1 CCN2 CCNJL CCR5 CD163 CD22 CD274 CD300E CD37 CD38 CD79A CD80 CERK CFAP210 CFB CHP2 CHST15 CLK1 CMKLR1 CMPK2 CNR2 CNTNAP3 COTL1 CPD CR1 CR2 CSF3R CSTF1 CTTNBP2NL CX3CL1 CXCL10 CXCL11 CXCL13 CXCL8 CXCL9 CXCR1 CXCR2 CXCR4 CXCR5 CXXC5 CYP4F3 DENND3 DHFR DLG2 DNAH9 DNAI1 DNAJA1 DOP1A DTX3L DUOX2 DUSP5 DYNLT1 EFHD2 EFL1 EGLN1 EGR3 ENDOD1 ERVK3-1 ETV7 EVI2A EVI2B FAS FBXL20 FBXO7 FCAR FCGR2A FCRL2 FLACC1 FLOT2 FOS FPR3 FRMD3 FTL FURIN G0S2 GAPDH GBP1 GBP3 GBP4 GCH1 GIMAP8 GMPR GOLGA2 GSDMB GZMB H1-4 H3-3A HDAC5 HDX HEG1 HERC5 HERC6 HLX HMGA2 HMGB3 HNF4G HP1BP3 HS2ST1 HSD17B12 HSP90AA1 HSPA5 HSPA8 ICAM3 IDO1 IFI35 IFI44 IFI44L IFI6 IFIT1 IFIT2 IFIT3 IFIT5 IGLL5 IL1RAP IL33 IL4R ITGAX IVNS1ABP JAK2 JOSD1 JUNB KCNJ15 KCTD14 KDM6B KIF1C KLHL20 LAMP3 LAP3 LAPTM5 LGMN LIFR LILRB1 LIMK2 LMO2 LRG1 LSP1 LY9 LYST MAFB MAN2A2 MAP3K20 MAPK13 MAST3 MCM5 MED10 METTL22 MGAM MKI67 MKNK2 MME MMP13 MMP9 MOB3A MRTFB MT2A MUC15 MUC4 MUC5B MVB12A MX1 MYH9 NAMPT NCAPD2 NCOA7 NDRG1 NEXN NFKBID NPIPA9 NR1H3 NT5C3A NUB1 NUPR1 NUSAP1 OAS1 OAS2 OAS3 OASL OPTN OSBPL8 OSM PABPC1 PADI2 PAG1 PARP12 PARP9 PCSK5 PDCD1LG2 PHACTR1 PIK3CD PIK3IP1 PLAAT2 PLEKHA4 PLOD1 PLSCR1 PML PNPT1 POU2F3 PRCP PREX1 PRKDC PRMT2IP PROK2 PRR15 PRR29 PTGS2 PTMS PTPN6 PTPRC PXDC1 RALGPS2 RAPGEF1 RAPGEF2 RASGRP2 RBM3 RCC2 RGL1 RGS2 RHOU RIGI RIN2 RORB RPL13A RPL15 RPL18A RPL23 RPL28 RPL29 RPL3 RPL36 RPL37 RPS6 RPS8 RPS9 RSAD2 RTP4 S100A9 SAMD9 SAMD9L SBF1 SESN3 SF1 SLAMF8 SLC12A6 SLC16A1 SLC25A28 SLC25A6 SLC2A3 SLC44A2 SLFN5 SNAPC1 SNX13 SORL1 SOS2 SPAG17 SPATS2L SPIB SQOR SSH2 STARD4 STATH STK17B STS SWSAP1 TDRD7 TENT5A TFEC TLE3 TLR10 TLR3 TMED8 TMEM154 TMEM229B TMEM71 TNFSF10 TOP2A TOR1B TPST2 TPT1 TRAFD1 TRAPPC5 TRIM14 TRIM36 TRIM5 TXN2 UBE2L6 UBE2R2 UBE4A USP13 USP18 VASP VPS37B WARS1 XPO6 XRN1 YAF2 ZC3H11D ZFP36L1 ZNF354B ZNF618 ZNF76 ZNFX1

Column: mmc3.xlsx-Sheet1-Unnamed_3; mmc3.xlsx-Sheet1-Unnamed_61
Caption: Multimedia component 3
Genes (82): ARFGEF2 CALM1 CBX5 CD24 CLEC7A CXCL10 CXCL11 CXCL9 DDX60L DIAPH2 DNAI4 EEF1A1 EEF2 EIF2S3 EIF4B EIF4G2 EPSTI1 GAPDH GBP1 GBP5 HERC5 HERC6 IFI44 IFI44L IFIT1 IFIT2 IFIT3 IFITM1 IFITM3 IL18RAP IRF1 KLHL6 LCP2 LPP MNDA MX1 MX2 NABP1 NAMPT NUCKS1 OAS1 OAS2 OAS3 OASL PDE4B PIGR PPIA PTP4A1 RACK1 RIGI RNF213 RPL13 RPL13A RPL15 RPL17 RPL3 RPL4 RPL6 RPLP0 RPS11 RPS14 RPS17 RPS24 RPS3A RPS4X RPS6 RPS8 RSAD2 SAT1 SEPTIN2 SERBP1 SH3BGRL SP110 SPAG6 TNFSF10 TRIM38 UBE2L6 WARS1 XAF1 YLPM1 ZNF106 ZNF91

Column: mmc3.xlsx-Sheet1-Unnamed_5
Caption: Multimedia component 3
Genes (397): ACSL1 ACTB ACTG1 ACTR2 ACTR3 ADA2 ADAM10 ADAR AGFG1 AHNAK AIF1 ALDH1A1 ALDH2 ANPEP ANXA2 ANXA6 AP1S2 APLP2 APOBEC3A APOBR APP AQP9 ARHGAP30 ARPC5 ARRB2 ASAH1 ASGR2 B2M B4GALT5 BCAS4 BCL2A1 BLVRA BNIP3L BRI3 BTF3 BTG1 BTG2 CALM1 CALM2 CALM3 CALR CAP1 CAPN2 CCND3 CCNI CCNL1 CCR1 CCR2 CD14 CD163 CD300E CD36 CD4 CD44 CD52 CD53 CD55 CD63 CD74 CDC42EP3 CEBPD CES1 CFD CFL1 CFP CKAP4 CLEC12A CLTC CLU CMPK2 CNPY3 COTL1 CPVL CR1 CRTAP CSF1R CSF3R CST3 CTNNA1 CTSA CTSB CTSD CTSH CTSS CUL1 CXCL8 CYBB CYP1B1 DDX17 DDX3X DDX5 DDX60 DDX60L DMXL2 DNAJA1 DOK2 DTX3L DUSP1 DUSP6 DYSF EEF1A1 EEF1B2 EEF2 EGR1 EIF1 EIF2AK2 EIF3C EIF3H EIF3L EIF4A2 EIF4B EIF5 EMILIN2 EMP1 ENO1 EPSTI1 ERP29 EVI2A EVI2B EZR F13A1 F5 FAM20A FCGR1A FCGR3A FCGRT FCN1 FGL2 FGR FKBP5 FOLR3 FOS FOSB FPR1 FPR2 FTL FYB1 GAPDH GASK1B GBP1 GBP2 GCA GLUL GNAS GNS GRB2 GRN GSTK1 GSTO1 GSTP1 H1-0 H1-3 H1-4 H3-3B HBB HIP1 HLA-A HLA-B HLA-C HLA-DMA HLA-DMB HLA-DPA1 HLA-DPB1 HLA-DQA1 HLA-DQB1 HLA-DRA HLA-DRB1 HLA-DRB5 HLA-E HLA-F HMGN2 HNRNPDL HP HSP90AA1 HSP90AB1 HSP90B1 HSPA5 HSPA8 ICAM3 IDH1 IER2 IER5 IFI16 IFI27 IFI44 IFI44L IFI6 IFIH1 IFIT1 IFIT2 IFIT3 IFITM2 IFITM3 IKZF1 IL17RA IL1RN IL6R IQGAP1 IRF1 IRF7 IRS2 ISG15 ITGAM ITGAX ITGB2 ITM2B JAML JCHAIN JMJD1C JUN JUNB KLF10 KLF4 KLF6 LAP3 LAPTM5 LCP1 LDHA LDLR LGALS1 LGALS2 LGALS3BP LGALS9 LMNB1 LRP1 LRRK2 LSP1 LST1 LTA4H LY6E LYZ MACROH2A1 MAFB MAP3K3 MAPK14 MARCHF1 MARCKS MCEMP1 MCL1 METTL9 MIS18BP1 MKI67 MNDA MPEG1 MPO MS4A4A MS4A7 MX1 MX2 MYD88 MYH9 MYL6 MYO1F MYO9B MYOF NACA NAGK NAIP NAMPT NAP1L1 NBPF10 NCF1 NCF2 NFKBIA NIBAN1 NLRP1 NOP53 NOTCH2 NUCLEOLIN OAS1 OAS2 OAS3 OASL OGFRL1 OTOF OTUD1 PABPC1 PABPC4 PARP14 PARP9 PCBP2 PDIA3 PFDN5 PGD PGK1 PILRA PIM1 PIM3 PKM PLAC8 PLBD1 PLEKHO1 PLSCR1 PNISR PNRC1 POU2F2 PPP1R15A PSAP PTAFR PTMA PTP4A2 RAB31 RACK1 RBM3 RBM39 RETN RFLNB RGS2 RIPOR2 RNASE1 RNASE2 RNASET2 RNF213 RRBP1 RSAD2 RSL1D1 RSRP1 S100A10 S100A12 S100A4 S100A6 S100A8 S100A9 SAMD9 SAMD9L SARAF SAT1 SCO2 SELL SEPTIN9 SERF2 SERPINA1 SERPINB1 SGK1 SIGLEC1 SLC25A6 SLC2A3 SLC39A8 SLC7A7 SLFN5 SMAP2 SOCS3 SOD2 SORL1 SORT1 SP100 SP110 SPARC SPTLC2 SRGN SRRM2 SRSF5 STAB1 STAT1 SULF2 TGFBI THBS1 TKT TLE3 TLR2 TMEM123 TMEM176B TMPO TMSB10 TMSB4X TNFAIP2 TNFAIP3 TNFRSF1B TNFSF13B TPI1 TPM3 TPM4 TPT1 TRIM22 TSC22D3 TSPO TXNIP TYMP TYROBP UBA52 UBC UBE2J1 USP15 VCAN VIM VNN2 VPS13C VSIR WARS1 WSB1 XAF1 YBX3 YWHAG ZFP36 ZFP36L1 ZFP36L2 ZNF106

Column: mmc3.xlsx-Sheet1-Unnamed_9
Caption: Multimedia component 3
Genes (247): ABCA1 ACTG1 ADM AHNAK AKAP13 ALDH2 ANKRD22 APLP2 APOBEC3A APOBEC3B APP AQP9 ARHGAP31 ATP1B1 ATP2B1 B2M BHLHE40 BLVRB C1QA C1QB C1QC C1orf54 C3AR1 C5AR1 CCNI CCR1 CD14 CD163 CD209 CD300E CD36 CD63 CD72 CD74 CD84 CD93 CDCP1 CDKN1A CDKN1C CEMIP2 CFL1 CLU CMKLR1 CMPK2 COTL1 CPVL CREG1 CTSA CTSB CTSD CTSL CX3CR1 CXCL10 CYBB CYFIP1 DAB2 DDX17 DDX5 DRAM1 DTX3L DYSF EEF1A1 EEF2 EHD4 EIF1 EIF3C EIF4B EMP1 ENTPD6 EPB41L2 EPSTI1 ERAP2 ERLIN2 F13A1 FADS1 FCGR1A FCN1 FFAR2 FOLR2 FPR1 FPR3 FTL GADD45B GBP1 GBP2 GBP4 GBP5 GIMAP4 GIMAP5 GLB1 GLUL GNS GPNMB GPX1 GRN GSTM1 HBB HELZ2 HERC5 HLA-A HLA-B HLA-DQA1 HLA-DQA2 HLA-DRB5 HLA-E HNRNPA2B1 HSP90AA1 HSP90AB1 HSPA1A HSPB1 HSPH1 IDH1 IFI27 IFI44 IFI44L IFI6 IFIH1 IFIT1 IFIT3 IFITM1 IFITM3 IL1B IRF1 ISG15 ITGAM KCTD12 LAMP2 LAP3 LGALS3BP LGMN LHFPL2 LILRA3 LILRB4 LITAF LMNA LMNB1 LST1 LTA4H LYST LYVE1 LYZ MARCO MERTK MNDA MPP1 MRC1 MS4A4A MS4A6A MS4A7 MSR1 MT2A MX1 MX2 NACA NAIP NAP1L1 NCF1 NIBAN1 NINJ1 NR1H3 NT5C3A OAS2 OAS3 OASL OTOF PABPC1 PARP14 PARP9 PDK4 PIM1 PLAC8 PLBD1 PLSCR1 PSME2 PTP4A2 PTPRC RABGAP1L RACK1 RBM47 RGL1 RIT1 RNASE1 RNASE2 RNASE6 RSAD2 RSRP1 S100A8 S100A9 SAMD9 SAMD9L SASH1 SCARB2 SCD SCO2 SDC3 SEC24D SERPING1 SGK1 SIGLEC1 SIGLEC10 SIRPA SLAMF7 SLC11A1 SLC25A6 SLC39A8 SLC40A1 SMAP2 SOCS3 SPATA31E1 SPATS2L SPIC SPN SRRM2 STAB1 STAT1 TAP1 TAP2 TCN2 TFEC TIMP1 TLR7 TMEM123 TMEM176B TMSB10 TMSB4X TMT1B TNFAIP3 TNFRSF1B TNFSF10 TPM4 TPP1 TPT1 TREM2 TRIM69 TSC22D3 TYMP UBC UBE2L6 UTRN VAMP5 VCAN VMO1 VSIG4 WARS1 XAF1 ZFAND5 ZNF217

Column: mmc3.xlsx-Sheet1-Unnamed_13
Caption: Multimedia component 3
Genes (222): ACTB ADAR AGPAT4 ALDH2 ANKDD1A APOBEC3F AREG ARHGAP9 ATAT1 ATP2A2 B2M B3GNT8 BHLHE40 C2 CALHM1 CALM1 CALR CAP1 CC2D2A CCDC50 CCR1 CCR2 CD163 CD164 CD5 CD74 CDKN1A CEBPD CLP1 CLPB CNPY3 CNPY4 COL24A1 CTNNA1 CUL1 DDX17 DDX5 DDX60 DDX60L DEK DLG4 DTX3L DUOXA1 EEF1A1 EEF1B2 EEF2 EFHB EIF1 EIF2AK2 EIF3L EIF4B ENO1 ENPP2 EPHB4 EPSTI1 ERAP2 F13A1 FAM89A FBXO40 FCER1A FCGR1A FKBP5 FOXC1 GADD45B GBP1 GET3 GLUL GPR141 GZMB H2BC14 H3-3B HBB HDAC9 HLA-A HLA-B HLA-DOA HLA-DQA1 HLA-DQA2 HLA-DQB1 HLA-E HMGN2 HNRNPH1 HSD11B1L HSP90AA1 HSP90AB1 HSPA5 HSPA8 HSPD1 HSPH1 ICA1 IFI16 IFI27 IFI44 IFI44L IFI6 IFIT1 IFIT2 IFIT3 IFITM1 IFITM2 IFITM3 IRF1 ISG15 ISG20 ITM2C JCHAIN KCNS1 KIAA0825 KLF9 LAP3 LASP1NB LDHA LGALS1 LGALS3BP LILRA4 LMNB1 LPAR4 LRRC38 LY6E MAF MALRD1 MAP3K8 MCL1 MKI67 MPDZ MSN MT2A MX1 MX2 MYOF NAIP NAP1L1 NEDD1 NIBAN1 NIPSNAP1 NOP53 NPIPA3 NRIP2 OAS1 OAS2 OAS3 OFD1 OGT OSGIN2 OTOF P2RY12 PABPC1 PARP14 PARP9 PDIA4 PFDN5 PGD PHF7 PIM1 PLAC8 PLEKHG4B PLSCR1 PNISR POGZ POU2F3 PPA1 PPP1R13L PSAP PSG5 RAB12 RAB39A RACK1 RASGRF1 RGL1 RGS2 RIGI RNASE2 RNF19B RNF213 RSAD2 RSRP1 S100A6 S100A8 S100A9 SAMD9 SAMD9L SCO2 SELL SERPINF1 SIGLEC1 SLC25A15 SLC25A6 SLC2A3 SLC31A2 SLC38A1 SLC39A14 SNX6 SOCS3 SPATA17 SPTLC2 SRGN STAT1 STAT3 SUFU TCEAL6 TCF4 TGFBI TLDC2 TMSB10 TNFAIP3 TNFRSF25 TNFSF10 TNFSF13 TPT1 TRIM22 TVP23A TYMP TYROBP VCAN VEZF1 VIM XAF1 ZNF273 ZNF575 ZNF654 ZNF713 ZNF749

Column: mmc3.xlsx-Sheet1-Unnamed_17
Caption: Multimedia component 3
Genes (161): ACTB ACTG1 ADAR ADD3 ADGRG1 AHNAK AKAP13 ARHGAP25 ARL4C ARPC2 B2M BIN2 BTG1 BTN3A1 BTN3A2 CALR CAP1 CCL4 CCL5 CCND2 CD247 CD300A CD38 CD3D CD3E CD3G CD8A CEP78 CFL1 CNOT6L CTSC CX3CR1 CXCR4 CXXC5 CYBA DDX5 DDX60 DIP2A DNAJA1 DTX3L EEF1A1 EEF2 EIF1 EIF2AK2 EIF4B EOMES EPSTI1 ERAP2 ETS1 FCGR3A FGFBP2 FYN GBP1 GBP4 GIMAP7 GNLY GNPTAB GZMA GZMB GZMH H1-4 HBA2 HBB HERC5 HLA-A HLA-B HLA-C HLA-E HLA-F HNRNPH1 HSP90AA1 HSP90AB1 HSPA5 HSPA8 HSPH1 ID2 IFI16 IFI44 IFI44L IFI6 IFIT1 IFIT3 IFITM2 IGF2R IKZF3 IL2RB IL32 ISG15 ISG20 ITGB2 IVNS1ABP JAK1 KLRB1 KLRD1 KLRG1 LAIR2 LGALS1 LPIN2 LYST MACF1 MATK MX1 MX2 MYBL1 MYOM2 NFKBIA NLRC5 NOP53 OAS1 OAS2 OAS3 PABPC1 PARP14 PARP9 PLEK PLSCR1 PNRC1 PPP2R5C PRF1 PRRC2B RACK1 RBM39 RESF1 RNF213 RSAD2 RSRP1 RUNX3 S100A4 S100A8 S100A9 S100B S1PR5 SAMD9 SAMD9L SF3B1 SLAMF7 SLC25A6 SP100 SPEN SPOCK2 SPON2 SPTBN1 STAT1 STAT2 SYK SYNE1 SYNE2 TAP2 TMEM123 TMSB10 TMSB4X TNFAIP3 TNFRSF1B TNFSF10 TPT1 TRIM22 TSC22D3 TXNIP VIM XAF1 ZFP36L2

Column: mmc3.xlsx-Sheet1-Unnamed_21
Caption: Multimedia component 3
Genes (170): ACTB ACTG1 ADAR ADGRG1 AHNAK AKNA ANKRD12 ARL4C ARPC2 ATM ATRX B2M BCAS4 BCL2 BIN2 BTG1 CALM1 CALR CCDC69 CCL5 CCND2 CCNL1 CCR5 CD247 CD38 CD52 CD8A CD8B CDC42SE2 CENPF COTL1 CX3CR1 DDX17 DDX5 DDX60 DNAJA1 DTX3L EEF1A1 EEF1B2 EEF1D EEF2 EIF1 EIF2AK2 EIF4B ENO1 EPSTI1 ERAP2 ETS1 FGFBP2 FGFR1 FGL2 GAPDH GBP1 GBP5 GIMAP4 GIMAP7 GNLY GOLGA8A GOLGA8B GZMA H1-2 H4C3 HBA2 HBB HLA-A HLA-B HLA-C HLA-E HLA-F HMGB2 HMGN2 HNRNPA2B1 HSP90AA1 HSP90AB1 HSPA5 HSPA8 HSPD1 HSPH1 IFI16 IFI27 IFI44 IFI44L IFI6 IFIT1 IFIT3 IFITM1 IL7R IQGAP1 ISG15 ISG20 ITGAL ITM2A JAK1 JUN JUNB KLF13 KLF2 KLF6 LAG3 LCP1 LDHA LGALS1 LITAF LMNB1 LUC7L3 MBNL1 MCM4 MCM7 MKI67 MX1 MX2 MYOM2 NACA NCOR2 NFKBIA NKG7 NOP53 OAS1 OAS2 OAS3 P2RY8 PABPC1 PARP14 PARP9 PFDN5 PLEK PLSCR1 PNRC1 PPP2R5C PSMB9 PSME2 PTMA RACK1 RBL2 RESF1 RNF213 RSAD2 RUNX3 S100A8 S100A9 SAMD9 SAMD9L SFPQ SH2D1A SLC25A6 SLFN5 SMC4 SP100 SPN SPOCK2 STAT1 STIP1 STMN1 SYNE1 SYNE2 TCF7 TMSB4X TNFAIP3 TOP2A TPT1 TPX2 TRIM22 TSC22D3 TUBB TXNIP UBA52 VIM XAF1 ZFP36L2 ZNF683

Column: mmc3.xlsx-Sheet1-Unnamed_25
Caption: Multimedia component 3
Genes (162): ABLIM1 ACTB ACTG1 ADAR AHNAK ARHGAP45 ARID5B ATF4 ATM B2M BCAS4 BCL11B BCL2 BTG1 CALR CCNL1 CD28 CD69 CHD3 CIRBP CTSS CXCR4 CYLD DDX17 DDX21 DDX60 DTX3L EEF1A1 EEF1B2 EEF1D EEF2 EIF2AK2 EIF3L EIF4B EPSTI1 ERAP2 ETS1 FCN1 FGFR1 FOS GBP1 GBP5 GIMAP7 GOLGA8A GOLGA8B GPRIN3 H1-3 H3-3B HBB HERC6 HLA-A HLA-B HLA-C HLA-E HLA-F HNRNPH1 HSP90AA1 HSP90AB1 HSPA5 HSPA8 IFI16 IFI27 IFI44 IFI44L IFI6 IFIH1 IFIT1 IFIT3 IFITM3 IL32 IL6ST IL7R ISG15 ITGA6 JUNB KLF6 KLF9 LAPTM5 LBH LCP1 LDHA LDHB LEF1 LPAR6 LTB LUC7L3 LYZ MBNL1 MX1 MX2 MYC MYLIP NACA NAP1L1 NFKBIA NFKBIZ NKTR NOP53 NOSIP OAS1 OAS2 OAS3 PABPC1 PARP14 PARP9 PDK1 PFDN5 PGGHG PIK3IP1 PIM1 PNISR PRDM1 PRRC2C PSAP PTPRC RACK1 RBL2 RGS1 RNF213 RSAD2 S100A4 S100A8 S100A9 SAMD9 SAMD9L SELL SFPQ SLC25A6 SLC2A3 SLFN5 SMCHD1 SOCS3 SORL1 SP100 SP110 SRSF11 SRSF5 STAT1 STK17B SYNE2 TCF7 TMEM123 TMSB10 TMSB4X TNFAIP3 TNFSF10 TOMM7 TPT1 TRA2B TRAF3IP3 TRAT1 TRIM22 TSC22D3 TTN TXNIP UBA52 UBALD2 UBC VCAN XAF1 XBP1 ZFP36L2

Column: mmc3.xlsx-Sheet1-Unnamed_29
Caption: Multimedia component 3
Genes (439): ABCA13 ABLIM1 ACTB ACTG1 ACTN1 ACTR2 ADAM28 ADAR ADD1 ADD3 AHNAK AKAP13 ALOX5AP ANKRD12 ANLN ANP32E ANXA1 ANXA3 APAF1 APMAP APOL6 APP AQP3 ARG1 ARGLU1 ARHGAP30 ARHGAP45 ARID4B ATAD2 ATM ATP2A2 ATP2B1 ATP5F1A ATRX B4GALT5 BANK1 BCAS4 BCL11A BCL2 BIRC3 BOD1L1 BPI BPTF BTG1 CALR CALU CAMK1D CAMP CANX CCDC88A CCND2 CCNI CCNL1 CCR2 CD19 CD22 CD37 CD38 CD52 CD59 CD63 CD69 CD74 CD79A CD79B CDK6 CEACAM1 CEACAM6 CEACAM8 CEBPE CENPE CENPF CFL1 CHD2 CHD7 CHI3L1 CIITA CIRBP CKAP4 CLPTM1L CLTC CNTRL COL17A1 COPB2 COX4I1 COX7A2 CPNE3 CREBBP CRELD2 CRISP3 CST7 CTSD CTSG CTSS CXCR4 CXXC5 CYFIP2 CYTH1 DBNL DDOST DDX17 DDX5 DEFA1 DEFA1B DEFA3 DEFA4 DGKD DNAJA1 DNAJB11 DNAJC3 DUSP1 DUSP6 EDEM1 EEF1A1 EEF1B2 EEF1D EEF2 EIF1 EIF2AK2 EIF3C EIF3F EIF4A2 EIF4B EIF4G1 ELANE ELL2 ENO1 ERLEC1 ERLIN1 ETS1 EVL EZR FAM107B FAR2 FAU FBXO9 FCMR FCN1 FCRL1 FCRL3 FCRL5 FCRLA FNBP1 FNDC3B FOS FOSB FOXP1 FTL GAPDH GCA GGA2 GNAS GNLY GOLGA8A GOLGA8B GPI GRB2 GRN GSN H1-0 H1-3 H3-3B H4C3 HBA2 HBB HDGF HDLBP HLA-A HLA-B HLA-C HLA-DMA HLA-DMB HLA-DOA HLA-DPA1 HLA-DPB1 HLA-DQA1 HLA-DQB1 HLA-DRA HLA-DRB1 HLA-DRB5 HLA-E HLA-F HM13 HMGN2 HNRNPA2B1 HNRNPDL HP HSP90AA1 HSP90AB1 HSP90B1 HSPA5 HSPA8 HSPD1 HSPH1 HYOU1 IFI27 IFI44 IFI44L IFI6 IFIT1 IFIT3 IFITM3 IL17RA IL24 IL4R IRF1 IRF4 IRF8 IRS2 ISG15 ISG20 ITGB1 ITM2C ITSN2 JAK1 JCHAIN JMJD1C JUN JUNB JUND KDM4B KLF6 KMT2A KMT2E LAP3 LAPTM5 LBH LCN2 LDHA LMAN1 LMAN2 LNPK LRRFIP1 LTB LTF LUC7L3 LYN LYZ MACF1 MAN1A1 MANF MAP3K1 MAPK14 MARCHF1 MCEMP1 MEF2C MKI67 MLEC MMP8 MNDA MPO MS4A1 MS4A3 MSRB1 MTDH MTSS1 MX1 MYCBP2 MYDGF MYH9 MYL6 MZB1 NACA NAP1L1 NBPF10 NFKBIA NIBAN3 NIN NIPBL NKTR NLRC4 NOP53 NUCB2 OAS1 OAS2 OAS3 OGA OLFM4 ORAI2 P2RX5 P4HB PABPC1 PAX5 PCF11 PDIA3 PDIA4 PDIA6 PDZD8 PFDN5 PGD PGLYRP1 PIM2 PKM PLBD1 PLEKHA2 PNISR PNRC1 POU2F2 PPIB PPP1R15A PRDM1 PRDM2 PRDX5 PRKCB PRRC2C PSAP PSME2 PTP4A2 PTPRC PTPRCAP PYGL RAB27A RAB31 RACK1 RALGPS2 RASGRP2 RBM39 RCSD1 REL RESF1 RETN RFLNB RGL4 RIPOR2 RNASE2 RNASE3 RNF213 RPN1 RPN2 RRBP1 RRM2 RSAD2 RSRP1 RTN3 S100A12 S100A8 S100A9 S100P SAMD9L SAMHD1 SCAF11 SCD SDF2L1 SEC11C SEC14L1 SEC61A1 SEC61B SEL1L SEL1L3 SEPTIN7 SERPINB1 SERPINB10 SETD2 SETX SF3B1 SLAMF7 SLC25A6 SLC38A1 SLC44A2 SLPI SMAP2 SMC4 SMC6 SMIM14 SND1 SNX2 SON SORT1 SP100 SPCS3 SPIB SPN SRGN SRPRA SRRM2 SRSF11 SRSF5 SSR1 SSR3 SSR4 STAT1 STK4 STOM STT3A STT3B STX7 SUB1 SWAP70 SYK SYNE2 TACSTD2 TAF7 TALDO1 TAP1 TBC1D10C TCF4 TCL1A TCN1 TENT5A TENT5C TKT TMED10 TMED9 TMEM258 TMSB4X TNFSF10 TNRC6B TOMM7 TOP1 TOP2A TP53INP1 TPT1 TRAM1 TRAM2 TRIB1 TSC22D3 TSPAN2 TSPAN3 TSPO TTN TXNDC11 TXNIP TYMP UBA52 UBE2J1 UGCG UTRN VCAN VCP VIM VPS13C WARS1 WDFY4 XAF1 XBP1 YWHAE ZFP36L1 ZFP36L2 ZNF318

Column: mmc3.xlsx-Sheet1-Unnamed_45
Caption: Multimedia component 3
Genes (40): ACOT7 AURKAIP1 C1orf174 CA6 CAMTA1 CCNL2 CDK11B CEP104 DNAJC11 ENO1 ERRFI1 FNDC10 GNB1 HES2 ICMT INTS11 ISG15 KCNAB2 KLHL21 LRRC47 MRPL20 NADK NOL9 NPHP4 PARK7 PER3 RER1 RERE RPL22 SDF4 SKI SLC2A5 SLC35E2B SSU72 TPRG1L UBE2J2 UTS2 VAMP3 WRAP73 ZBTB48

Column: mmc3.xlsx-Sheet1-Unnamed_47
Caption: Multimedia component 3
Genes (48): AK2 ALS2 ANKIB1 ARF5 ARHGAP33 BAD CAMKK1 CASP10 CD38 CD99 CFH CFLAR CYP51A1 DBNDD1 DPM1 ENPP4 FGR FIRRM FKBP4 FUCA2 GCLC ICA1 KDM1A KRIT1 LAP3 LAS1L LASP1 M6PR MAD1L1 MTMR7 NDUFAB1 NDUFAF7 NFYA NIPAL3 PDK4 PLXND1 POLDIP2 RAD52 RBM5 RBM6 RECQL SARM1 SCYL3 SNX11 STPG1 TFPI TMEM176A VPS50

Column: mmc3.xlsx-Sheet1-Unnamed_49
Caption: Multimedia component 3
Genes (1747): AACS AAK1 ABCA1 ABCA7 ABCC3 ABCC5 ABCC8 ABCD3 ABCD4 ABCG1 ABHD17B ABHD17C ABITRAM ABL2 ABLIM1 ABR ACACB ACADVL ACIN1 ACO1 ACOT13 ACP1 ACP5 ACP6 ACSF3 ADA2 ADAMTS9 ADAMTSL4 ADCY5 ADCY6 ADCY7 ADD3 ADH6 ADM ADM2 ADPGK ADSS2 AFF2 AGAP2 AGBL3 AGPAT4 AGR2 AGR3 AGRN AHNAK AIDA AKAP11 AKAP13 AKIRIN2 AKR1B1 AKT2 ALCAM ALDH2 ALK ALOX5 ALPK3 ALPL ALS2CL ANAPC1 ANAPC13 ANAPC5 ANK2 ANKRD1 ANKRD44 ANKRD54 ANO2 ANPEP ANXA1 AOC3 AP2A1 AP2A2 AP3B2 APAF1 APBB1IP APEH APOBEC4 APOC1 APRT AQP5 AQP9 ARAP1 ARAP3 AREG ARF4 ARF6 ARFGAP3 ARFGEF3 ARHGAP12 ARHGAP18 ARHGAP31 ARHGEF1 ARHGEF10L ARHGEF28 ARHGEF7 ARID1A ARID1B ARID2 ARID5B ARK2C ARL4A ARL5B ARL6 ARL8B ARLN ARMC8 ARMCX4 ARMH3 ARPC1A ARPP19 ARRB1 ARV1 ASB7 ASCC3 ASH1L ATF2 ATG3 ATG7 ATMIN ATOX1 ATP10A ATP10D ATP11A ATP2B2 ATP2B4 ATP5F1D ATP5ME ATP5PB ATP5PF ATP6V0A1 ATP9B ATR AURKAIP1 AVPI1 AXL B4GALT1 B4GALT5 BACE1 BACE2 BAG1 BASP1 BAZ2A BCAM BCCIP BCL10 BCL11A BCL2A1 BCL3 BEND5 BET1 BHLHE40 BHMT2 BICD2 BLOC1S6 BLTP2 BMP1 BNIP3L BORCS7 BPGM BPIFA2 BPIFB1 BRAP BRCA1 BRI3 BSDC1 BSG BSN BSPRY BTBD19 BTD BUB1B C12orf57 C1GALT1 C1QB C1QBP C1orf116 C1orf53 C2CD2 C2CD2L C3AR1 C5orf24 C6orf62 C8B CA6 CABIN1 CACNA1A CACNA1B CACNA1D CACNA1E CACNA1I CACNA2D2 CACNB1 CACNB3 CAD CAMLG CAMSAP1 CAPS CAPZA1 CAPZA2 CARD16 CARS2 CASP4 CASP5 CATSPERG CAV2 CCDC160 CCDC186 CCDC57 CCDC66 CCDC71L CCDC88A CCDC88B CCDC88C CCL2 CCL20 CCL3 CCL3L1 CCL4 CCL4L1 CCL7 CCL8 CCNG1 CCNL2 CCNO CCR1 CCRL2 CD163 CD1C CD24 CD276 CD2AP CD33 CD4 CD47 CD52 CD6 CD82 CD84 CDC20B CDCP1 CDH23 CDK5RAP2 CDKN2B CDKN2D CDS1 CEACAM1 CEACAM5 CEACAM6 CEBPB CEBPD CELSR2 CELSR3 CEP126 CEP164 CEP170 CEP19 CEP250 CEP295NL CEP70 CFAP144 CFAP210 CFAP221 CFAP299 CFAP300 CFAP46 CFAP54 CFAP68 CGNL1 CHAC1 CHCHD3 CHFR CHIC2 CHMP2B CHMP4B CHMP4C CHMP5 CHP2 CHPT1 CHRND CHST12 CHST9 CHUK CIITA CIMAP1B CIMAP3 CIMIP1 CIMIP5 CIRSR CISD1 CKAP5 CLCA2 CLCA4 CLCN6 CLEC16A CLEC2B CLEC4E CLIC1 CLIC6 CLIP4 CLK3 CMPK1 CMTM6 CNFN CNN3 CNTN2 COBL COBLL1 COG2 COG4 COL13A1 COL16A1 COL20A1 COL22A1 COL5A1 COL5A3 COL7A1 COL9A2 COLGALT1 COMMD6 COPA COPS4 COQ8A COX6C COXFA4 COXFA4L3 CPM CPSF3 CPT1C CPVL CREB3 CREB3L1 CREB3L2 CREM CRISP3 CRNKL1 CROCC CRYAB CSMD2 CSNK1A1 CSNK1G3 CSRNP1 CSTA CTC1 CTNNAL1 CTNNB1 CTSA CTSC CTSH CUL7 CUL9 CWF19L1 CXADR CXCL1 CXCL10 CXCL11 CXCL17 CXCL2 CXCL6 CXCL8 CXCR1 CXCR2 CYB5R4 CYP27A1 D2HGDH DAP DAP3 DAPK1 DAPP1 DBI DCAF12 DCAKD DCSTAMP DCXR DDAH1 DDHD1 DDIT3 DENND1B DENND1C DENND2D DENND4B DENND4C DEPDC5 DERL1 DERL2 DESI2 DHDDS DHX38 DIAPH2 DIDO1 DIP2A DIS3L2 DLG4 DLK1 DMAC1 DMAP1 DMXL2 DNAAF9 DNAH1 DNAH12 DNAH2 DNAI4 DNAI7 DNAJB1 DNAJC19 DNHD1 DNMT3A DOCK10 DOCK11 DOCK2 DOCK3 DOCK6 DOCK7 DOCK8 DOCK9 DOP1A DPYSL2 DPYSL3 DRC10 DRC3 DSG2 DST DSTN DTHD1 DTNA DUOX1 DYDC2 DYNC1H1 DYNC2I1 DYNLL1 DYNLT1 DZIP1L EBAG9 ECHDC2 ECI1 ECM1 ECRG4 EDF1 EEA1 EFCAB10 EFCAB12 EFHC1 EFTUD2 EGR3 EHBP1L1 EHF EHMT1 EIF1AD EIF1AX EIF3B EIF3D EIF3H EIF4E3 EIF4ENIF1 ELAC2 ELF1 ELF3 ELK4 ELL2 ELOB EMC1 EMC10 EMC7 EMILIN2 EML4 EMP1 ENPP5 EPB41L4B EPB41L5 EPCAM EPG5 EPHB2 EPSTI1 ERGIC2 ERH ERI2 ERICH1 ERICH2 ERO1A ERRFI1 ESCO1 ESD ESRP1 ESYT1 ETFRF1 ETS2 EVC2 EVL EXPH5 EYA1 EZR F3 FABP4 FAM107A FAM107B FAM110A FAM114A1 FAM120A FAM193A FAM216B FAM32A FAM53B FAM81B FAM89A FAM89B FAM8A1 FANCL FAT3 FBN3 FBXO28 FBXO34 FCGR3B FFAR2 FFAR4 FGD2 FGD5 FGFBP1 FGFR1 FGL2 FHAD1 FHL1 FHOD1 FIG4 FKBP5 FLACC1 FLI1 FLNA FLNC FLOT1 FLT4 FMNL2 FMNL3 FMR1 FN1 FOS FOXA1 FOXC1 FOXN2 FOXN3 FPR1 FPR3 FRMD4A FRMD4B FRS2 FRY FTSJ3 FUS G0S2 GAA GADD45B GAK GALNT3 GALNT5 GANC GAPDH GAREM1 GAS2L3 GATAD2B GATM GCH1 GCLM GCNT3 GDE1 GFPT1 GGA2 GGA3 GLDN GLT1D1 GLT8D1 GLTP GM2A GMIP GMNN GNAO1 GNG10 GNG12 GNG5 GNPNAT1 GOLGA3 GOLM2 GOLPH3 GOLPH3L GOLT1B GORASP2 GPCPD1 GPD2 GPI GPNMB GPR137B GPR160 GPR183 GPRIN3 GPX8 GRAMD1B GRIK3 GRIN2B GRIP2 GRM4 GRN GSAP GSKIP GSPT1 GSTA1 GSTA3 GSTZ1 GTF2A1 GTF2A2 GTF2F2 GTF2H5 GTPBP8 GUCD1 H1-0 H1-2 H2AC11 H2AC21 H2AC6 H2BC12 H2BC21 H2BC4 H2BC5 H2BC8 H3-3B H4C5 HBP1 HCAR2 HCAR3 HCFC1R1 HCLS1 HCN4 HDLBP HEATR5B HEBP1 HEMK1 HEPACAM2 HERC1 HEXA HEY1 HIC2 HINT1 HINT3 HIVEP3 HK2 HLA-DMA HLA-DQA1 HLA-DQB1 HLA-DRA HLA-DRB1 HMCN2 HMGA1 HMGB3 HMGCS1 HMGN2 HNF4G HNRNPA3 HNRNPF HOMER2 HOOK1 HOPX HOXB3 HPGD HS1BP3 HSBP1 HSBP1L1 HSF2 HSPB8 HSPBAP1 HSPG2 HTATIP2 HTN1 HTN3 HTT HUWE1 ICA1 IDI1 IDO1 IER2 IFFO1 IFI27 IFIH1 IFIT1 IFIT2 IFIT3 IFIT5 IFITM1 IFITM2 IFITM3 IFNAR1 IFNGR2 IFT140 IFT25 IFT56 IFT57 IFT70A IFTAP IGFBP5 IGSF6 IKBIP IKBKB IKBKE IL10RA IL1B IL1R1 IL1RN IL4R IL5RA ILF3 IMPA2 INHBA INPP4A INPP5B INPPL1 INTS1 IPO11 IRAK2 IRF2 IRF7 ISG15 ISOC2 ITGA11 ITGAL ITGAX ITGB1 ITPR1 ITPR2 ITSN1 JAML JUNB JUND KANSL3 KATNA1 KCMF1 KCNA2 KCNAB2 KCNC1 KCNC4 KCNH8 KCNIP3 KCNMA1 KCNQ3 KCTD1 KCTD17 KDELR2 KDM2B KDM4B KDM7A KDSR KIAA0040 KIAA1143 KIAA1217 KIAA1549L KIAA1755 KIAA2012 KIDINS220 KIF1A KIF21A KIF5B KLC1 KLF3 KLF5 KLF6 KLF8 KLHDC10 KLHL24 KLHL29 KLHL3 KLHL6 KLK13 KMO KMT2A KMT2D KRAS KRCC1 KRT13 KRT17 KRT18 KRT19 KRT23 KRT4 KRT6A KRT8 KRT80 KSR1 KSR2 KYAT3 KYNU LACTB2 LAMA1 LAMB1 LAMB2 LAMTOR5 LCA5 LCA5L LCN2 LDHA LDLRAD1 LENG8 LEPROT LETM1 LGALS3BP LIG1 LILRB3 LIMD1 LIMS1 LIMS2 LIPA LLPH LMBR1L LMNTD1 LMO7 LNPEP LOXHD1 LPAR3 LPCAT2 LPL LPXN LRATD2 LRIG3 LRP1 LRP10 LRRC8A LRRC8C LRRIQ1 LRRK1 LSAMP LSM3 LTA4H LTBP3 LUC7L LYN LYPD3 LYRM1 LYSMD2 LZTFL1 MACF1 MAFF MAL MAL2 MAML3 MAN1A2 MAN2A1 MAN2B2 MAOA MAP3K13 MAP7 MAP9 MARCHF5 MARCKS MARCO MAU2 MAVS MBD2 MCCC2 MCF2L MCUR1 MDFIC MDGA1 MDN1 MEAF6 MED12 MED28 MEGF8 METTL9 MFF MFGE8 MGA MGAT1 MGAT5 MGP MGRN1 MGST3 MIA2 MICAL2 MICOS10 MIDN MIEN1 MIMS2 MINK1 MIPOL1 MKNK1 MLKL MLYCD MME MMP8 MNDA MNS1 MOB3B MOB3C MOCS2 MORF4L2 MORN2 MPC1 MPEG1 MRC1 MROH1 MRPL18 MRPS10 MRPS18C MRPS35 MRPS5 MS4A14 MS4A7 MS4A8 MSL2 MSMB MSMO1 MSR1 MT1H MT2A MTCH1 MTCL2 MTHFR MTIF3 MTMR2 MTUS1 MUC12 MUC3A MUC5AC MXD1 MXRA7 MYCBP MYH3 MYH6 MYH7B MYLK MYO15A MYO15B MYO1B MYO1F MYO1G MYO5A MYO5C MYO7A MYO7B MYO9B MYOF MYT1L N4BP2L2 NACC2 NADSYN1 NAMPT NAT10 NBN NCK2 NCKAP1 NCKAP1L NDC1 NDFIP2 NDRG2 NDRG4 NDUFB3 NDUFS1 NDUFS8 NEBL NEDD4L NEIL3 NEK6 NES NET1 NFASC NFIA NFIB NFIL3 NHERF2 NHSL3 NIBAN1 NINJ1 NISCH NKTR NKX3-1 NLRC5 NLRP1 NME5 NME7 NMI NOB1 NOP10 NOTCH1 NOTCH2 NOVA2 NOX5 NPC1 NPC1L1 NPHP4 NPIPB11 NR1D2 NR2F6 NRARP NRBF2 NRDE2 NRF1 NRIP3 NRXN2 NSUN7 NT5C3A NUCB1 NUDCD3 NUDT12 NUDT4 NUMBL NUP188 NUP210 NUP214 NXF1 NXF3 OAS1 OBSCN ODAM ODF2 ODF2L OGDH OGT OLR1 OMG OPTN OR2B11 ORC5 OSBP OSBPL8 OSGIN2 OSM OSMR OTOF OTOG OTUD5 OVCH1 OXTR P2RX4 P2RX7 P2RY12 P2RY14 PABIR1 PABPC3 PABPC4 PAG1 PAICS PAIP1 PAK1 PAN2 PAPSS2 PARD3 PARD6B PARP1 PARVA PARVG PAX5 PAX9 PAXIP1 PC PCBP1 PCGF5 PCNP PCNX2 PCNX3 PCSK7 PDCD11 PDE1B PDE4DIP PDHX PDIA4 PDLIM5 PDPR PDXDC1 PECAM1 PELI1 PELP1 PERP PEX26 PFKFB2 PFN2 PGRMC2 PHACTR2 PHACTR4 PHAF1 PHAX PHC2 PHLDB1 PHYHD1 PHYKPL PI3 PI4KA PI4KB PIAS2 PIGG PIGR PIH1D2 PIK3CG PIP PITX1 PKD2L1 PKIB PKN2 PKP2 PLAGL1 PLCB2 PLCG1 PLD3 PLEC PLEKHG5 PLEKHS1 PLIN2 PLIN3 PLK2 PLS3 PLSCR1 PLXNA1 PLXNA3 PLXNA4 PLXNC1 PLXND1 PMAIP1 PNO1 PNPLA7 PNPLA8 PNRC1 POF1B POLE2 POLR2H POLR2I POLR3GL POM121C POP7 POU2F1 POU2F2 PPARG PPARGC1B PPCS PPDPF PPFIA4 PPHLN1 PPIB PPID PPIF PPL PPM1M PPP1CB PPP1R12B PPP1R13L PPP4R1 PPTC7 PRB3 PRB4 PRDM4 PRDX2 PRDX5 PRELID1 PRKAA2 PRKCB PRKRIP1 PRMT7 PROK2 PRR12 PRR15 PSAP PSIP1 PSMB8 PSMD3 PSMD7 PSME4 PSPC1 PTEN PTGFR PTGS2 PTMA PTPRM PTPRO PTPRS PTPRT PTRHD1 PTTG1IP PXDN PYGB QPCT QSOX1 RAB11FIP1 RAB1A RAB21 RAB25 RAB27A RAB27B RAB33B RAB34 RAB37 RAB5A RAB5C RAB6A RABL3 RAD54L2 RALA RALGAPA1 RANBP2 RANBP9 RAP1A RAP2A RAP2C RAPGEF3 RARB RARRES1 RASAL2 RASEF RASSF4 RASSF9 RB1CC1 RBAK RBBP8 RBBP9 RBFOX2 RBM18 RBM26 RBM5 RELCH REPS2 RFK RGL3 RGS1 RGS12 RGS17 RGS18 RGS2 RGS3 RIF1 RIMS1 RIOK2 RIOK3 RIPK4 RIPOR2 RMDN3 RNASE7 RND3 RNF11 RNF138 RNF141 RNF19B RNF213 RNF26 RNF32 RO60 ROPN1L RP1 RPL13A RPL24 RPL26 RPL28 RPL30 RPL31 RPL32 RPL35A RPL36AL RPL37 RPL7A RPL8 RPLP2 RPS13 RPS14 RPS15A RPS18 RPS23 RPS25 RPS27 RPS27L RPS4X RPS8 RPS9 RPTN RPTOR RRAGA RRP12 RRP8 RSAD2 RSBN1 RSBN1L RSRC1 RUBCN RUFY4 RUNX1T1 RXFP2 RYR1 S100A12 S100A14 S100A8 S100A9 S100P SACK1D SAMD9 SAMHD1 SAMSN1 SAR1A SAT1 SBDS SCAF1 SCARB1 SCD SCEL SCGB1A1 SCLT1 SCLY SCMH1 SCN2B SCN8A SCNN1A SCUBE3 SDC3 SDHD SEC11A SEC11C SEC14L1 SEC24A SEC62 SECTM1 SEL1L SELENBP1 SELENOK SELENOW SELL SELPLG SENP6 SEPHS2 SEPTIN10 SEPTIN6 SERP1 SERPINB1 SERPINB11 SERPINB2 SERPINB3 SERPINB5 SERPINB6 SERPING1 SF3B6 SFI1 SFMBT2 SFTPA2 SFXN3 SGO1 SGTB SH2D3A SH2D4A SH3BGRL2 SH3D19 SH3GLB1 SH3RF1 SHOC2 SHPRH SIAH2 SIDT2 SIGLEC1 SIGLEC5 SIKE1 SIN3B SINHCAF SIRAL1 SIRPB1 SIX4 SKAP2 SKI SLAIN2 SLAMF7 SLC11A1 SLC12A3 SLC12A5 SLC12A9 SLC15A3 SLC17A7 SLC19A3 SLC22A4 SLC22A5 SLC22A8 SLC23A2 SLC24A4 SLC26A9 SLC27A2 SLC29A3 SLC30A1 SLC35B1 SLC35E3 SLC37A2 SLC39A10 SLC39A11 SLC40A1 SLC44A4 SLC47A1 SLC4A8 SLC5A6 SLC6A12 SLC7A2 SLC7A7 SLC8B1 SLC9A6 SLC9A8 SLCO2B1 SLFN11 SLIT1 SLIT3 SLITRK6 SLPI SMAGP SMARCAD1 SMCHD1 SMDT1 SMG6 SMIM14 SMIM15 SMIM19 SMIM20 SMIM30 SMIM31 SMR3B SNAP23 SNF8 SNUPN SNX1 SNX10 SNX30 SNX4 SOAT1 SOCS3 SON SORBS3 SOWAHC SOX2 SPAG1 SPAG16 SPATA13 SPATA18 SPECC1 SPEG SPG7 SPINK5 SPN SPOP SPP1 SPRR1B SPRR2A SPRR2D SPRR2G SPRR3 SPTAN1 SPTBN4 SPTSSA SRI SRP54 SRPK1 SRPRB SRRM2 SRRM4 SRSF8 SS18L1 SSB SSBP4 SSH2 ST13 ST3GAL1 ST3GAL3 ST3GAL5 ST7 ST8SIA4 ST8SIA5 STAC STARD10 STARD9 STAT1 STAT5A STAT6 STATH STAU2 STEAP1 STEAP4 STIM1 STK17B STK38L STMN1 STMND1 STOX1 STS STX4 STXBP6 SUCLG1 SUFU SUGP2 SULT1B1 SUMO2 SUN1 SUSD4 SVIL SVIP SYAP1 SYMPK SYN3 SYNE3 SYNJ2 SYPL1 SYTL2 SYTL4 SZT2 TACC2 TACSTD2 TAF13 TAF7 TAGAP TANC2 TANK TARS2 TASL TAX1BP1 TBC1D13 TBC1D17 TBC1D2B TBC1D4 TBP TCEA1 TCEA3 TCEAL4 TCF4 TCN1 TCP1 TCP11L2 TENM4 TENT5C TEP1 TES TET3 TEX26 TFDP1 TFRC TGFBI TGOLN2 THADA THBS1 THRB THSD4 TIAM1 TIFA TIMP1 TIMP2 TJAP1 TLE1 TLN2 TLR1 TM4SF1 TMC8 TMED2 TMED5 TMEM106A TMEM123 TMEM126A TMEM131 TMEM143 TMEM154 TMEM167B TMEM18 TMEM184C TMEM212 TMEM231 TMEM232 TMEM248 TMEM273 TMEM40 TMEM60 TMEM63A TMEM69 TMEM71 TMEM8B TMEM94 TMEM98 TMF1 TMOD2 TMPRSS11D TMTC2 TMX1 TMX2 TMX4 TNFAIP2 TNFAIP6 TNFRSF13C TNFRSF19 TNFRSF21 TNFSF10 TNFSF12 TNFSF13B TNK2 TNS1 TNS3 TOB1 TOB2 TOGARAM2 TOM1L1 TOMM20 TOP2B TOX3 TP53BP1 TP53I11 TP53INP2 TPD52L2 TPPP3 TPRG1L TRAK1 TRAPPC11 TRAPPC9 TREML2 TRHDE TRIM14 TRIM2 TRIM37 TRIM5 TRIM52 TRIM56 TRIM66 TRIO TRIQK TRMT10C TRMT112 TRNP1 TRPV3 TRRAP TSC2 TSPAN14 TSPAN6 TSPOAP1 TSPYL1 TSPYL2 TTBK1 TTC17 TTC19 TTC28 TTC7A TTC7B TTC9 TTF2 TTL TTLL3 TTN TUBB4B TUT4 TXN TYW3 U2AF2 UAP1 UBA7 UBE2A UBE2B UBE2D1 UBE2D2 UBE2E3 UBE2G2 UBE2J1 UBE2N UBE4A UBLCP1 UBTD2 UBXN11 UCHL5 UCK1 UCP2 UEVLD UFC1 UFM1 UGDH UGGT1 UHMK1 UNC13A UNC80 UPF3A UPK1B UQCR11 UQCRB UQCRC2 USH1C USP1 USP16 USP36 USP46 USP53 VAMP8 VCF1 VCF2 VIM VMA12 VPS13B VPS13D VPS26C VPS4B VPS8 VSIG4 VTI1B VWA8 WARS2 WASL WDFY4 WDR11 WDR26 WDR45B WDR48 WDR7 WDR82 WFDC2 WIPI1 WTAP WWTR1 XBP1 XDH XPNPEP3 XYLB YBX3 YEATS4 YES1 YIPF1 YOD1 YPEL5 YTHDF1 YTHDF2 YWHAE YWHAH ZAP70 ZBBX ZBED11 ZBTB18 ZBTB6 ZCCHC10 ZCRB1 ZFHX4 ZFP36 ZFP36L1 ZFYVE26 ZKSCAN1 ZMAT1 ZMAT2 ZMYND15 ZNF138 ZNF26 ZNF260 ZNF316 ZNF331 ZNF333 ZNF33B ZNF404 ZNF462 ZNF480 ZNF528 ZNF589 ZNF692 ZNF703 ZNF736 ZNF750 ZNF76 ZNF770 ZNF891 ZNF91 ZNF92 ZPR1 ZSWIM6 ZZEF1
